Paper: PMC9283889 (part 1 of 3)
Source: Rummagene, which extracts columns of genes from supplementary tables. Genes are given as human symbols even where the study used another organism, and not in the table's order.

Column: mmc2.xlsx-Acinar_cell-gene
Caption: 2, respectively. The integrated data included 10 cell types with reasonable differentially expressed genes (**Table S1**)  Table S1. Differential expression genes in scRNAseq data of PDAC, related to Figure 1
Genes (167): AKR7A3 ALB ALDH1A1 ALKAL2 AMBP AMY2A AMY2B ANPEP AOX1 AQP8 ATP5ME AZGP1 BACE1 BCAT1 BEX1 BICDL2 BNIP3 BRSK2 C2CD4B CBS CEL CELA2A CELA2B CELA3A CELA3B CFTR CLDN10 CLPS CLPSL1 CLU COMTD1 CPA1 CPA2 CPB1 CTRB1 CTRB2 CTRC CTRL CUZD1 CYB5A DEFB1 DEPP1 DHRS12 DPEP1 DSP EGF EIF4EBP1 ELAPOR1 EPB41L4B ERO1B ERP27 ERRFI1 FAM174B FAM3B FGFR1 FGFR3 FGL1 FKBP11 FXYD2 GAMT GATM GCAT GMNN GNMT GOLGA8B GP2 GPHA2 GPT2 GRB10 GSTA1 GSTA2 H4C3 HBB HDLBP HOMER2 HPN IGFBP2 IMPA2 INS INSR ITPRID2 KLF15 KLK1 LARP1B LEFTY1 LGALS2 LGR4 LMF2 LRIG1 MAT2A MKNK1 MROH1 MT1E MT1F MT1G MT1H MT1X NOSIP NR5A2 NUCB2 NUPR1 OLFM4 P2RX1 P4HB PABPC4 PAIP2B PAK3 PBX1 PDCD4 PDIA2 PDK4 PGGHG PLA2G1B PLEKHH3 PM20D1 PNLIP PNLIPRP1 PRDX4 PRSS1 PRSS3 PSAT1 PTF1A RAMP1 RARRES2 RBP1 RBPJL REG1A REG1B REG3A REG3G REG4 RHOBTB3 RNASE1 RRBP1 SCTR SEL1L SERPINA4 SERPINI2 SFRP5 SH3YL1 SHC2 SLC16A12 SLC30A2 SLC38A5 SLC39A14 SLC39A5 SLC3A1 SLC43A1 SLC4A4 SLC7A2 SNTG2 SORBS2 SPINK1 SSR4 STARD10 SYBU SYCN TC2N TCEA3 TEX11 TMED6 TMEM52 TMEM97 TPM1 TPST2 XBP1 ZNF503

Column: mmc2.xlsx-B_cell-gene
Genes (399): ACAP1 ADAM28 AFF3 AIM2 ALG13 ANKRD11 ANKRD44 ANXA6 ARHGAP15 ARHGAP24 ARHGAP45 ARHGDIB ARID4B ATM ATP1B3 ATP5F1A ATP5F1E ATP5MG ATP6V0C BACH2 BANK1 BCAS4 BCL11A BCL2 BIRC3 BLK BLNK BPTF BRAF BTG1 BTK CALHM6 CCR6 CCR7 CD180 CD19 CD1C CD22 CD27 CD37 CD40 CD48 CD52 CD53 CD69 CD72 CD74 CD79A CD79B CD83 CDC42SE2 CHD1 CHD2 CHI3L2 CLEC2D CLMB CNR2 CNTRL CORO1A CR2 CREM CSK CXCR4 CXCR5 CXXC5 CYB561A3 CYBA CYBC1 CYRIB CYTIP DAPP1 DCK DDX21 DDX39A DDX3X DENND4A DRAM2 EAF2 EEF1A1 EEF1B2 EEF1D EEF1G EEF2 EIF1AY EIF3F EIF3L ELF1 ERP29 EVI2B EVL EZR FAM107B FAU FCER2 FCGR2B FCMR FCRL1 FCRL2 FCRLA FNBP1 GAPT GGA2 GLIPR1 GNB5 GNG7 GPBP1 GPR18 GPR183 GPSM3 GRB2 H2AZ1 HCLS1 HERPUD1 HHEX HLA-DMA HLA-DMB HLA-DOA HLA-DOB HLA-DPA1 HLA-DPB1 HLA-DQA1 HLA-DQA2 HLA-DQB1 HLA-DRA HLA-DRB1 HSH2D HSP90AB1 HVCN1 ICAM3 ID3 IDI1 IFI30 IFT57 IGLL5 IL16 INPP5D IRAG2 IRF8 ISG20 ITSN2 JCHAIN JUND KDM4B KDM6B KMT2E LAPTM5 LAT2 LIMD2 LPXN LSM7 LSP1 LTB LY86 LY9 LYL1 LYN MALT1 MAP4K1 MARCHF1 MARCKSL1 MBD4 MCM5 MEF2C MKNK2 MS4A1 MT-ATP6 MT-CO1 MT-CO2 MT-CO3 MT-CYB MYCBP2 NACA NAP1L1 NASP NBEAL1 NCF1 NCOA3 NCR3 NFATC1 NFKB1 NFKBID NGLY1 NIBAN3 NME2 NOP53 NPM1 NR4A2 NR4A3 NSD3 NUCLEOLIN ODC1 ORAI2 P2RX5 P2RY10 PABPC1 PARP1 PARP15 PAX5 PDE4B PDE7A PFDN5 PHACTR1 PIKFYVE PLCG2 PLEKHF2 PLEKHO1 PMAIP1 PNOC POU2AF1 POU2F2 PPM1K PRDM2 PRKCB PSIP1 PSMA2 PTMA PTPN6 PTPN7 PTPRCAP PXK QRSL1 RAB30 RABEP2 RAC2 RACK1 RALGPS2 RASGRP2 RBM38 RBM39 RCSD1 REL RESF1 RGS19 RHOH RIC3 RILPL2 RIPOR2 RNASE6 RNASEK RNASET2 RPL10 RPL10A RPL11 RPL12 RPL13 RPL13A RPL14 RPL15 RPL17 RPL18 RPL18A RPL19 RPL21 RPL22 RPL22L1 RPL23 RPL23A RPL24 RPL26 RPL27 RPL27A RPL28 RPL29 RPL3 RPL30 RPL31 RPL32 RPL34 RPL35 RPL35A RPL36A RPL37 RPL37A RPL38 RPL39 RPL4 RPL41 RPL5 RPL6 RPL7 RPL7A RPL8 RPL9 RPLP0 RPLP1 RPLP2 RPS10 RPS11 RPS12 RPS13 RPS14 RPS15 RPS15A RPS16 RPS17 RPS18 RPS19 RPS2 RPS20 RPS21 RPS23 RPS25 RPS27 RPS27A RPS28 RPS29 RPS3 RPS3A RPS4X RPS4Y1 RPS5 RPS6 RPS7 RPS8 RPS9 RPSA RRAS2 RSL1D1 RSRP1 RUBCNL SARAF SASH3 SCAF11 SCIMP SEL1L3 SELENOK SELENOT SELL SEPTIN1 SEPTIN6 SEPTIN7 SEPTIN9 SERPINB9 SESN3 SF1 SFPQ SH3BP5 SINHCAF SIT1 SKIL SLBP SLC25A6 SLC38A1 SMAP2 SMARCB1 SMCHD1 SMDT1 SMIM14 SNU13 SNX2 SP100 SP110 SP140 SPIB SRSF7 ST6GAL1 STAG3 STAP1 STK17A STK17B STK4 STMN1 STRBP STX7 SWAP70 TAGAP TAMALIN TBC1D10C TCEA1 TCF4 TCL1A TENT5C TFEB TLR10 TMEM156 TMEM243 TNFAIP8 TNFRSF13B TNFRSF13C TPD52 TRAF3IP3 TRAF5 TRIM38 TRIR TSPAN33 TUBA4A TUT4 UBA52 UBE2N UCP2 VPREB3 WASHC4 WDFY4 WDR74 YPEL5 ZCCHC7 ZNF107 ZNF331 ZNF581

Column: mmc2.xlsx-Ductal_cell_type_1-gene
Genes (1011): AAMDC ABCA5 ABCC3 ABCD3 ABHD11 ABHD12 ABHD14A ACAA1 ACAA2 ACADM ACADVL ACAT1 ACP1 ACSM3 ACSS1 ACVR1B ADARB2 ADI1 ADORA1 ADRA2A AFDN AGA AGR3 AGRN AHCYL1 AIG1 AJUBA AK1 AK3 AKAP7 AKR1C1 ALAD ALDH1A1 ALDH3A2 ALDH7A1 ALG5 ALKAL2 AMBP AMOTL2 ANAPC13 ANAPC16 ANGPTL1 ANXA2 ANXA3 ANXA4 ANXA5 ANXA9 AOPEP AP1M2 APIP APOBEC2 APOH APP APPL2 AQP1 ARF5 ARHGAP24 ARHGAP29 ARHGEF40 ARL16 ARL6IP1 ARSD ARSL ATF7IP2 ATP1A1 ATP1B1 ATP5F1A ATP5F1B ATP5F1C ATP5F1D ATP5F1E ATP5IF1 ATP5MC1 ATP5MC2 ATP5MC3 ATP5ME ATP5MF ATP5MG ATP5MJ ATP5MK ATP5PB ATP5PD ATP5PF ATP5PO ATP6V0E2 ATP6V1D ATXN10 AUH B3GALT5 BAD BAMBI BANF1 BARX2 BCAM BCL2L1 BCL7A BDH2 BEX1 BEX2 BEX3 BEX4 BEX5 BICC1 BICDL2 BKGD BLOC1S1 BMP2 C12orf75 C1D C1QBP C1orf198 C3 C6 C6orf141 CA2 CA4 CADM1 CADPS CAPS CARHSP1 CAT CAV2 CBR4 CBX5 CBX6 CBY1 CCDC12 CCDC186 CCDC198 CCDC9B CCL2 CCN1 CCN2 CCND1 CCNG1 CD59 CDC42EP1 CDC42EP4 CDC50B CDH1 CDIPT CDK14 CDK6 CDKN1C CDO1 CDX2 CEBPZOS CEP70 CES1 CETN2 CFAP221 CFAP298 CFAP36 CFB CFI CFTR CHCHD10 CHDH CHKA CHST4 CHST9 CIRBP CISD1 CITED4 CKB CLCN3 CLDN1 CLDN10 CLDN3 CLDN7 CLDN9 CLMN CLU CMTM7 CNDP2 CNKSR3 CNN3 CNPY2 COA3 COBL COL18A1 COL27A1 COL9A3 COMT COMTD1 COPRS COPS9 COQ4 COQ8A COX16 COX20 COX5B COX6A1 COX7A2L COX7B COXFA4 CPE CRB3 CRIM1 CRYAB CRYZ CRYZL1 CTDSP2 CTDSPL CTNND1 CTNND2 CTSF CTSH CTSO CTTNBP2 CUEDC2 CUTA CXADR CXCL1 CXCL2 CXCL6 CYB5A CYC1 CYP4V2 CYREN CYS1 CYSTM1 CZIB DAB2 DAP DAPL1 DARS1 DCAF6 DCDC2 DCTN3 DDR1 DDT DDX1 DDX52 DECR1 DEFB1 DENND2B DEPP1 DGCR6L DHRS7 DHRS7B DLD DLK1 DMAC1 DMKN DNAJC19 DNALI1 DNPH1 DPCD DSG2 DSP DST DSTN DUT DYNC2I2 DYNLRB1 DYNLT1 DYNLT2B DZIP1 EAPP EBAG9 EBPL ECH1 ECHDC2 ECHS1 ECI2 EDN1 EFHC1 EFNA1 EGR1 EHF EI24 EID1 EIF3L EIF4EBP2 ELF3 ELK4 ELOB ENC1 ENPP5 EPCAM EPCIP EPHB6 EPHX1 EPHX2 EPS8L2 ERBB2 ERBB3 ERG28 ERGIC1 ERH ERICH5 ERP27 ERRFI1 ESD ESRRG EXOC7 F2RL1 FAAH FAAP20 FAIM FAM110C FAM133B FAM13A FAM171A1 FAM221A FAM229B FAM3B FARP1 FBXO21 FBXO3 FDFT1 FGFR2 FGFR3 FGFR4 FGGY FHIT FILIP1L FIS1 FKBP2 FKBP3 FLRT2 FMC1 FMC1-LUC7L2 FMO5 FOLR1 FOXA2 FOXO3 FRAS1 FRMD4A FSTL3 FUNDC2 FXYD2 FXYD6-FXYD2 FZD5 GABARAP GABARAPL2 GAMT GAREM1 GAS6 GATA6 GATD3 GATM GC GCLM GCSH GET1 GET3 GGT1 GGT6 GGT7 GINM1 GIPC2 GJB1 GKAP1 GLIS3 GLO1 GLRB GMCL1 GMNN GMPR GNB5 GNG11 GNG12 GNG7 GOLPH3 GPAA1 GPR108 GPRC5B GRB14 GRB7 GRHPR GRK3 GSG1 GSTA1 GSTK1 GSTM3 GSTM4 GSTO2 GSTP1 GTF2H5 GTF2I GTF2IRD2 GTF2IRD2B GUCY1A1 GUCY1A2 GYPC H1-0 H1-10 H1-2 H2AC6 H2AJ H2AZ2 H2BC12 H3-3A H3-3B H4C3 HABP2 HACD3 HACL2 HADHB HDAC2 HDDC2 HDHD2 HDHD3 HEBP1 HEG1 HES1 HES4 HEXB HGSNAT HHEX HIBADH HIBCH HIGD2A HINT2 HIP1R HIPK2 HMGN1 HMGN2 HMGN3 HNF1B HNMT HOGA1 HOMER2 HOOK1 HOOK2 HPF1 HS6ST1 HSBP1 HSBP1L1 HSD17B10 HSD17B2 HSD17B8 HSPB8 HYI ID2 ID4 IDH2 IFFO2 IFI27L2 IFT22 IFT43 IFT57 IGF2BP2 IL1R1 IL20RA ILK IMMP2L IMPA2 INS INSIG2 IQCK IQGAP2 ISCA2 ISYNA1 ITGB8 ITIH5 ITM2C JADE1 JCAD KANK1 KCNJ15 KCNJ16 KCNK5 KCNS3 KCTD3 KIF12 KIF3B KIF9 KIFC3 KLC3 KLF10 KLHDC3 KLHDC9 KMT5B KRT10 KRT18 KRT7 KRT8 KRT80 KRTCAP3 LAD1 LAMP2 LAMTOR5 LAPTM4A LAPTM4B LARP6 LARS1 LATS2 LEFTY1 LEPROT LGALS4 LGR4 LIMCH1 LMBRD1 LONP2 LRATD2 LRG1 LRRC36 LRRC75B LSM3 LURAP1L LYPLAL1 LYRM9 LYSET MACROH2A2 MAGED2 MAGEF1 MAGEH1 MAGI1 MAOA MAOB MAP1LC3A MAP3K13 MAP3K20 MAP3K21 MAP9 MARCHF6 MARVELD3 MCCC1 MCRIP2 MDH1 MEAF6 MEIS1 MEIS2 METAP2 METRN METTL26 MFF MGST2 MICOS10 MICOS13 MKKS MLF2 MMADHC MMP24OS MMP7 MNS1 MNX1 MOCS2 MORN2 MPC2 MPLKIP MPP1 MPP3 MPST MRPL18 MRPL19 MRPL20 MRPL23 MRPL24 MRPL27 MRPL40 MRPL43 MRPL51 MRPL57 MRPS18B MRPS28 MRPS33 MSI2 MSRB2 MT1E MT1F MT1G MT1M MTCH1 MTHFD2L MTSS1 MUC15 MUC6 MXRA7 MYL6B MYO10 MYO1B NARS1 NAXE NBEAL1 NBPF10 NBPF15 NCK2 NCKAP1 NCMAP NDFIP2 NDRG2 NDUFA1 NDUFA13 NDUFA2 NDUFA5 NDUFAF3 NDUFAF8 NDUFB1 NDUFB10 NDUFB2 NDUFB3 NDUFB4 NDUFB6 NDUFB7 NDUFB9 NDUFC1 NDUFC2 NDUFS4 NDUFS8 NDUFV1 NECTIN2 NEDD4L NENF NEURL1 NFIA NFIB NFIC NHERF1 NHSL3 NIBAN2 NICOL1 NIPSNAP2 NKX6-1 NME3 NME5 NME7 NMT2 NOP53 NOTCH2 NOTCH2NLA NPNT NPY1R NR0B2 NR5A2 NRP1 NSD3 NTRK2 NUAK2 NUCKS1 NUDC NUDT14 NUDT4 OARD1 OBSL1 OCIAD1 OCLN OGA OLFM4 ONECUT1 ONECUT2 OSBPL9 P4HTM PAH PAK3 PALM3 PAQR5 PARK7 PATJ PAWR PBX1 PBX3 PCBD1 PCDH17 PCDH9 PCYOX1 PDCD4 PDE3A PDE4DIP PDE5A PDE8B PDGFC PDGFD PDHA1 PDIA5 PDLIM1 PDLIM3 PDX1 PDZK1IP1 PEBP1 PEG10 PERP PFN2 PGRMC1 PHGDH PHPT1 PHYHD1 PIERCE1 PIGR PIK3AP1 PIN4 PKD2 PKHD1 PKP2 PLCXD2 PLD1 PLEKHB1 PLEKHJ1 PLEKHS1 PLIN5 PLLP PLPP2 PLPP5 PLSCR1 PLXNB1 PLXNB2 PMEPA1 PMM1 PMVK PNKD POLDIP2 POLR2F POLR2G POLR2I POLR2L PON2 PPA1 PPA2 PPARGC1A PPCS PPIC PPP1R16A PPP1R1B PPP1R9A PRDM16 PRDX2 PRDX3 PRDX5 PRKAA2 PRKAR2B PROM1 PROX1 PRPSAP1 PRR15L PRSS8 PRXL2A PSMB7 PTAR1 PTOV1 PTP4A1 PTPMT1 PTPRF PTPRK PTPRN2 PUF60 PYCR2 PYM1 PYURF QDPR QSOX1 RAB13 RAB17 RAB20 RAB25 RAB3IP RAB4A RAB9A RACK1 RAMAC RAMP1 RAP1GAP RASSF4 RASSF7 RBIS RBM47 RBP1 RBP4 RBPMS RCAN1 RCN2 REG3A RERE RERG REX1BD RGMA RGN RGS3 RHOB RHOBTB3 RHOV RIC3 RIC8B RIDA RNF5 ROMO1 RSRP1 RTF2 RTL8A RTN3 RTN4 S100A1 S100A13 SARAF SARS1 SAT2 SCAND1 SCD5 SCGB1D2 SCGB3A1 SCN9A SCNN1A SCOC SCP2 SCTR SDC4 SDF2 SDHC SDHD SEC11C SEL1L3 SELENBP1 SELENOF SELENOH SELENOP SELENOT SELENOW SEM1 SEMA6A SEPTIN2 SERAC1 SERPINA1 SERPINA4 SERPINA5 SERPINA6 SERPING1 SF3B6 SFRP5 SFT2D1 SGCE SH2D3A SH3YL1 SHANK2 SHROOM3 SHTN1 SINHCAF SKIC8 SKP1 SLC16A7 SLC17A4 SLC25A23 SLC25A4 SLC28A3 SLC37A4 SLC39A6 SLC3A1 SLC41A3 SLC44A3 SLC4A4 SLC66A3 SLIRP SMARCA1 SMC3 SMDT1 SMIM1 SMIM11 SMIM19 SMIM20 SMIM22 SMIM26 SMIM30 SNAPIN SNRPC SNRPD3 SNRPE SNU13 SOAT1 SOD1 SOD3 SORBS2 SOX4 SOX6 SOX9 SPAG16 SPAG7 SPATS2L SPHK1 SPINT1 SPINT2 SPP1 SPR SPRY2 SRGAP1 SRP9 ST13 STAP2 STARD10 STMP1 STOML2 STX18 STXBP3 STXBP6 SUCLG1 SULT1A1 SUMF2 SUMO1 SV2B SVBP SYCE1L SYNGR1 SYNPO SYPL1 SYTL4 TAB3 TACC1 TACSTD2 TAX1BP3 TCEA3 TCEAL4 TCEAL8 TCEAL9 TCF7L2 TCIM TCN1 TCTN1 TEAD1 TECR TESC TEX264 TFPI2 THAP4 THOC7 THRA THSD4 TIMM8B TJP2 TLE5 TM4SF1 TM4SF18 TM4SF4 TM7SF2 TM7SF3 TMC4 TMCO1 TMED6 TMEM106C TMEM139 TMEM141 TMEM14A TMEM14B TMEM14C TMEM179B TMEM205 TMEM230 TMEM245 TMEM37 TMEM59 TMEM63A TMEM9 TMEM98 TMT1A TNFRSF12A TNS1 TOM1L1 TPD52 TPD52L1 TPGS2 TPM1 TPPP3 TRAPPC1 TRAPPC4 TRAPPC6A TRIP11 TRIP6 TRIR TRPV6 TSPAN13 TSPAN6 TSPAN8 TSTD1 TTLL7 TTYH1 TUBB TUFM TUSC3 U2AF1 UBE2E3 UGT2A3 UGT2B15 UPK1B UQCC3 UQCR10 UQCRFS1 UQCRQ VAMP2 VAMP8 VAV3 VCAM1 VCF2 VEPH1 VGLL4 VSIG10 VTCN1 VTN WDR13 WDR6 WDR74 WDR83OS WLS WNK2 WWC1 WWTR1 YAP1 YWHAE ZBED11 ZBTB16 ZBTB20 ZBTB44 ZFTRAF1 ZKSCAN1 ZNF22 ZNF428 ZNF444 ZNF503 ZNF580 ZNF664 ZNF704 ZNF75A ZSWIM7

Column: mmc2.xlsx-Ductal_cell_type_2-gene
Genes (581): ABCC3 ABHD11 ABHD17C ABHD2 ACBD3 ACHE ACSL5 ACTN4 ADAM28 ADAM9 AGPAT2 AGR2 AGR3 AGRN AHNAK2 AHR AK4 AKR1B10 AKR1C3 AKR7A3 ALDH3B1 ALDOA ALDOB AMN ANG ANKRD36C ANXA1 ANXA10 ANXA13 ANXA2 ANXA3 ANXA4 AOC1 AP1M2 AP1S1 AP1S3 APLP2 APOL1 AQP3 AQP5 ARF4 ARHGAP32 ARHGAP5 ARHGEF16 ARL14 ARPC1A ARSD ASAP2 ASL ASPH ASPHD1 ASS1 ATP10B ATP1B1 ATP5IF1 ATP5ME ATP5MF ATP5MJ ATP5MK AZGP1 B3GNT3 B4GALT4 BACE2 BAIAP2L1 BCAS1 BCL2L1 BCL2L15 BIK BIRC3 BLVRB BMP2 C12orf75 C19orf33 C1GALT1 C1orf116 C6orf132 CA12 CA9 CAMK2N1 CAPN1 CAPN2 CAPN5 CAPN8 CAPS CAST CCDC68 CCL20 CCL28 CCND1 CD151 CD2AP CD55 CD59 CD82 CDC42BPA CDC42EP5 CDC50B CDCP1 CDH1 CDKN2A CDS1 CEACAM1 CEACAM5 CEACAM6 CEACAM7 CES2 CFB CGN CHMP4B CHMP4C CHP1 CIAO2B CIB1 CKB CKS1B CLDN1 CLDN12 CLDN18 CLDN2 CLDN23 CLDN4 CLDN7 CLIC3 CLINT1 CLSTN1 CLTB CMBL COL17A1 CORO2A COXFA4L3 CP CRABP2 CRB3 CREB3L1 CST6 CTNNA1 CTNND1 CTSE CTTN CXADR CXCL17 CXCL5 CYP2S1 CYP3A5 CYSTM1 DAP DDAH1 DDR1 DHCR24 DHRS9 DKK1 DMBT1 DMKN DOK4 DSG2 DSP DST DUOX2 DUOXA2 DUSP4 EFNA1 EFNA5 EFNB1 EFNB2 EGLN3 EHF ELF3 ELOB EPCAM EPHA2 EPS8 EPS8L1 EPS8L2 EPS8L3 ERBB2 ERBB3 ERGIC3 ERN2 ERO1A ERRFI1 ESRP1 ETFB ETNK1 EZR F11R F2RL1 F3 FA2H FAM3C FAM3D FAT1 FBXO2 FCGBP FDFT1 FERMT1 FHL2 FLNB FOXA3 FOXQ1 FUT2 FUT3 FXYD3 GABRP GALE GALNT12 GALNT3 GALNT5 GALNT7 GAPDH GCNT3 GDA GDF15 GFPT1 GFUS GIPC1 GJB3 GMDS GNG12 GOLM1 GPRC5A GPRC5C GPX2 GRB7 GSDMB GSTP1 GUK1 GULP1 H1-0 H1-2 H2AJ H2BC12 HDGF HDLBP HEBP2 HK2 HMGA1 HMGCS1 HOXB7 HPGD HS3ST1 HSD17B2 HSP90AB1 HSPB1 HTATIP2 ICA1 ID1 IDH1 IFI27 IFI6 IFT172 IGF2BP2 IGFBP6 IL18 INAVA INF2 IRF6 ITGA2 ITGA3 ITGA6 ITGB4 ITGB6 ITGB8 ITPR3 ITPRID2 JPT1 JUP KCNK1 KCNN4 KDELR2 KIF13B KLF5 KLK10 KLK11 KLK6 KLK7 KRT16 KRT17 KRT18 KRT19 KRT23 KRT7 KRT8 KRTCAP3 LACTB2 LAD1 LAMA3 LAMB3 LAMC2 LAPTM4B LASP1 LCN2 LDLR LEMD1 LGALS3 LGALS3BP LGALS4 LIMA1 LIPH LLGL2 LMNA LMO4 LMO7 LMTK3 LPCAT4 LRRC8A LSR LY6D LY6E MACC1 MACROD2 MAL2 MALL MAP3K13 MARCKSL1 MBOAT2 MDK MECOM MET MGAT4B MGLL MGST1 MIA MICALL2 MISP MLPH MMP1 MMP28 MMP7 MPZL2 MRPL14 MSLN MSMO1 MST1R MT-ND2 MTMR11 MUC1 MUC13 MUC20 MUC3A MUC4 MUC5AC MUC5B MUCL3 MVP MYDGF MYEOV MYH14 MYL12B MYO5B MYO6 MYOF MYRF NAPRT NBL1 NCKAP1 NDRG1 NECTIN2 NET1 NHSL3 NIBAN2 NQO1 NR2F6 OCIAD2 OCLN OLFM4 ONECUT2 ONECUT3 PARD6B PCDH1 PDE4C PDIA4 PDXDC1 PDZK1IP1 PERP PFKP PGC PGRMC1 PHGR1 PHLDA2 PI3 PIGR PITX1 PKM PKP3 PLA2G10 PLAAT3 PLAC8 PLAT PLBD1 PLCG2 PLEC PLEK2 PLEKHA5 PLLP PLPP2 PLS1 PLXNB2 PMEPA1 PNPLA2 POF1B PON2 PPDPF PPL PPP1R14B PPP1R16A PRDX5 PRKCI PROM1 PROM2 PRR15 PRR15L PRSS22 PRSS8 PSCA PTPRF PTPRH PTPRK PTTG1IP PYGB QSOX1 RAB11FIP1 RAB25 RAB27B RAC1 RARRES1 RASEF RASSF6 RASSF7 RBM47 RDH10 REEP3 REG4 RHOC RHOD RHPN2 RIOK3 RND3 RNF103 RNF128 RRAS S100A10 S100A11 S100A14 S100A16 S100A2 S100A6 S100P SAA1 SACK1H SCCPDH SCD SCNN1A SDC1 SDC4 SDCBP2 SDR16C5 SELENOW SEMA4B SERINC2 SERPINA1 SERPINB5 SESTD1 SEZ6L2 SFN SFTA2 SGMS2 SH2D4A SH3RF1 SHROOM3 SLC12A2 SLC20A1 SLC2A1 SLC39A4 SLC40A1 SLC44A1 SLC44A4 SLC67A1 SLC6A14 SLC6A20 SLC6A8 SLPI SMAD3 SMAGP SMIM22 SMIM24 SORD SOX4 SOX9 SPATS2L SPINK1 SPINT1 SPINT2 SPTBN1 SQLE SQSTM1 SRC SRCAP SRD5A3 ST14 ST6GALNAC1 STARD10 STEAP2 STK24 STK39 SULT1C2 SUN1 SYNGR2 SYT13 SYT8 TACSTD2 TAGLN2 TCIM TCN1 TESC TFF1 TFF2 TFF3 TFPI TGM2 TINAGL1 TJP1 TJP2 TJP3 TM4SF1 TM4SF4 TM4SF5 TM9SF3 TMBIM1 TMC4 TMC5 TMED3 TMEM106B TMEM141 TMEM176A TMEM238 TMEM45B TMEM54 TMEM63B TMEM92 TMPRSS2 TMPRSS3 TMPRSS4 TMSB10 TNFRSF12A TNFRSF21 TNNT1 TOB1 TOX3 TPD52 TRAF4 TRAK1 TRIM2 TRIM29 TRIM31 TRIM54 TRNP1 TSPAN1 TSPAN13 TSPAN15 TSPAN3 TSPAN8 TSPO TST TSTD1 TUBA1C TXN UBE2H UNC93B1 USH1C VDAC1 VEGFA VILL VNN1 VSIG1 VSIG2 VSTM2L WDR45B WFDC2 YWHAZ ZBTB7A ZG16B

Column: mmc2.xlsx-Endocrine_cell-gene
Genes (357): A1BG ABAT ABCA5 ABCC8 ABHD14A ABI2 ACLY ADCYAP1 AFDN AHI1 AIG1 ALCAM ALDH1A1 AOPEP APLP1 APOD ARFGEF3 ARID1B ASB9 ASCL1 ASCL2 ATP2A3 ATP5F1E ATP5IF1 ATP5MG ATP5MK ATP6V0E2 BAIAP3 BCAM BEX1 BEX2 BEX3 BEX4 BEX5 BMP5 BNIP3 BTBD3 BTG3 C14orf132 C15orf61 C18orf32 C1QL1 C1orf122 C21orf58 CABP7 CACNA1A CACNA1D CACNA2D1 CADM1 CADPS CALCA CALY CAMK2B CAMK2N1 CBX5 CBX6 CD24 CD99 CDKN1C CELF3 CELF4 CEP126 CEP15 CES4A CFAP65 CHGA CHGB CIRBP CIROZ CKB CLU CMTM8 CNKSR3 CNTN1 CPE CPLX2 CREB3L2 CRMP1 CRYAB CRYBA2 CSRNP3 CTRB2 CUTA CXXC4 DAAM1 DEPP1 DHRS2 DLK1 DMKN DNAJA4 DNAJB9 DNAJC12 DPP6 DSP DUSP26 DZIP3 EDN3 EEF1A2 EEF1G EID1 ELAPOR1 ELAVL4 EMC10 ENO2 ENPP2 EPCAM ERO1B ERRFI1 FAM13A FBXW7 FKBP2 FOXA2 FXYD2 G6PC2 GAD2 GADD45G GCG GDAP1 GJD2 GNAO1 GNAS GNG4 GPM6A GPM6B GRIA2 GSTO2 HACD3 HADH HBA2 HBB HEPACAM2 HIPK2 HMGN3 HMGN5 HOOK2 HOXB5 HSD17B14 HSPA2 IAPP IDS IL20RA IMMP1L INA INS INSM1 ISL1 JCHAIN JSRP1 KAT6B KCNH2 KCNJ6 KCNK16 KCNMA1 KCNMB2 KIF12 KIF1A KIF5C KLHL42 LONRF2 MAFA MAFB MAN1A1 MAP1B MAP1LC3A MAP2 MAP9 MAPRE3 MEIS2 METRN MIF MIMS2 MLXIPL MRAP2 MRLN MS4A8 MSI2 MT1F MT1G MXRA7 MYEF2 MYL6B MYT1L NAXE NCAM1 NDRG1 NDUFAF8 NENF NEURL1 NEUROD1 NICOL1 NISCH NKX2-2 NKX6-1 NLRP1 NOL4 NOVA1 NPDC1 NPTX2 NRCAM NRXN1 NT5C3A NTS NUCB2 NUPR2 OLFM2 OTULINL P4HTM PAK3 PAM PARM1 PARVB PAX6 PCLO PCP4 PCSK1 PCSK1N PCSK2 PDE4DIP PEBP1 PEG10 PEMT PFKFB2 PFN2 PHGR1 PKIB PLAGL1 PLCH2 PLCXD3 PLPP5 PNMA2 PODXL2 PON3 PPP1R1A PPP1R9A PPY PRDX2 PREPL PRKACB PROX1 PRUNE2 PRXL2A PTMS PTPRN PTPRN2 QDPR QPCT QTRT1 RAB26 RAB30 RAB3B RAB3C RAB3IP RANBP2 RAP1GAP2 RASA4 RASD1 RBP4 RGS16 RGS17 RGS9 RHOBTB3 RIC3 RIMBP2 RIMS2 RPH3AL RTBDN RTN1 RUFY3 RUNDC3A S100B SAMD11 SAMD5 SCAMP5 SCD5 SCG2 SCG3 SCG5 SCGB2A1 SCGN SCOC SEC11C SELENOW SEZ6L2 SHISAL2B SLC12A5 SLC22A17 SLC25A4 SLC29A4 SLC2A13 SLC30A8 SLC7A2 SLC7A8 SMARCA1 SNAP25 SNCA SNRPN SOBP SPINT2 SSR4 SST ST18 ST8SIA3 STARD10 STMN1 STMN2 STMP1 STX1A STXBP1 SURF4 SUSD4 SVIP SYP SYT1 SYT13 SYT17 SYT4 SYT7 TAGLN3 TCAF1 TCEAL2 TCEAL3 TCEAL4 TDRD9 TEAD1 TENT5A TENT5C TFCP2L1 TFF3 TLE5 TM7SF2 TMEM61 TMOD1 TMX4 TPD52 TPH1 TRIM2 TSPAN13 TSPAN7 TSPYL1 TTC3 TTLL7 TTR TUBA1A TUBB2B TULP4 TUSC3 UCHL1 UNC13A UNC80 UQCC5 VAMP2 VGF WNT4 ZBED11 ZKSCAN1 ZNF292 ZNF518A

Column: mmc2.xlsx-Endothelial_cell-gene
Genes (922): A2M A4GALT AAMDC ABCB1 ABCD4 ABCG1 ABI3 ABL2 ACACB ACAT1 ACE ACKR1 ACVRL1 ADAM15 ADAMTS1 ADAMTS4 ADAMTS6 ADAMTS9 ADARB1 ADCY4 ADD1 ADGRF5 ADGRG1 ADGRL2 ADGRL4 ADIPOR2 ADIRF ADM5 AFAP1L1 AFDN AFF1 AHR AIF1L AKAP12 ALPL AMOTL1 ANKRD29 AOC3 AOPEP AP1S2 APBB2 APLNR APOL3 APOLD1 APP AQP1 ARAP3 ARGLU1 ARHGAP23 ARHGAP29 ARHGAP31 ARHGEF12 ARHGEF15 ARHGEF3 ARID5A ARL15 ARL2 ARL4A ARRDC2 ASAP1 ASRGL1 ASS1 ATF6B ATN1 ATOH8 ATOX1 ATP11C ATP5F1B ATP5F1C ATP5F1D ATP5F1E ATP5IF1 ATP5MC2 ATP5ME ATP5MG ATP5MJ ATP5MK ATP5PB ATP5PD ATP5PF ATP5PO ATP8B1 ATXN3 AVPR2 BAALC BAG3 BAIAP2 BCAM BCAP29 BCAR1 BCL6B BCR BDKRB2 BEX3 BHLHE40 BMPR2 BNIP2 BORCS7 BST2 BTBD3 BTNL9 C1orf115 C1orf54 C5orf24 CA4 CABP1 CADPS2 CALCOCO2 CALCRL CAMTA1 CAPZA2 CARD16 CARD8 CARHSP1 CASKIN2 CASTOR1 CAV1 CAV2 CAVIN1 CAVIN2 CAVIN3 CCDC3 CCDC50 CCDC69 CCDC85B CCL14 CCM2L CCN1 CCN2 CCN3 CD109 CD200 CD300LG CD320 CD34 CD36 CD40 CD59 CD81 CD9 CD93 CD99 CDC37 CDC42EP3 CDC42EP4 CDH5 CDK17 CDK2AP1 CDKN1A CDS2 CEBPG CEMIP2 CEP68 CFAP20 CFH CFI CHMP5 CHST12 CHSY1 CIAO2B CLDN5 CLEC14A CLEC1A CLEC2B CLEC3B CLIC2 CLIC4 CMIP CNN3 CNRIP1 CNTNAP3B COL13A1 COL15A1 COL18A1 COL4A1 COL4A2 COPS9 COX17 COX7A1 CPLX1 CPNE2 CPNE8 CPXM2 CRACDL CRBN CRIM1 CRIP2 CRK CSGALNACT1 CSRNP1 CTNNA1 CTNNAL1 CTNNB1 CTNND1 CTTNBP2NL CX3CL1 CXCL12 CYB5A CYB5B CYB5R3 CYGB CYSLTR1 CYTL1 CYYR1 CZIB DAB2IP DARS1 DCHS1 DDIT4 DELE1 DEPP1 DFFA DGKE DHRS3 DHRS7B DIPK2B DLC1 DLL1 DLL4 DNASE1L3 DNM3 DOCK1 DOCK4 DOCK6 DOCK9 DPYSL2 DPYSL3 DUSP23 DUSP6 DYNC1I2 DYNC1LI2 DYNC2I1 DYSF EBF1 ECE1 ECSCR EDN1 EDNRB EFCAB14 EFNA1 EFNB1 EFNB2 EGFL7 EGLN2 EHD4 EID1 ELK3 ELMO1 ELOB ELOC EMCN EML1 EML3 EMP1 EMP2 ENG ENPP2 ENTPD1 ENY2 EPAS1 EPB41L4A EPHA4 EPHB4 EPHX1 ERF ERG ESAM ETFRF1 ETS1 ETS2 EVA1B EVA1C EXOC3L1 EXOC3L2 F2R F2RL3 F8 FABP4 FABP5 FAM107A FAM110D FAM13C FAM167B FAM171A1 FAM177A1 FAM219A FAM241A FAM43A FBXO31 FCGRT FCN3 FDPS FERMT2 FES FEZ2 FGD5 FGFR1 FILIP1 FKBP1A FKBP5 FKBP9 FLI1 FLOT1 FLT1 FLT4 FLYWCH2 FMC1-LUC7L2 FNBP1L FNIP2 FOSL2 FOXC1 FOXF1 FRMD4A FRMD8 FRY FSCN1 FXYD2 FXYD5 FXYD6 FYN FZD4 FZD6 GABARAPL2 GALNT18 GARRE1 GAS2L1 GAS6 GASK1B GATA2 GBP4 GFOD1 GFOD2 GIMAP1 GIMAP4 GIMAP5 GIMAP6 GIMAP7 GIMAP8 GINM1 GIT1 GJA1 GJA4 GJA5 GNAQ GNG11 GPIHBP1 GPR146 GPR4 GPRC5B GRAMD1A GRB10 GSN GYPC H1-10 H2AZ1 H2AZ2 H3-3A H3-3B HBEGF HDAC7 HDGFL3 HECW2 HEG1 HES1 HEY1 HHEX HIF3A HIP1 HIPK3 HLA-DMA HLA-F HMBOX1 HOXB4 HOXD8 HPCAL1 HRCT1 HSPA12B HSPG2 HTRA1 HYAL2 ICAM1 ICAM2 ID1 ID3 IFI16 IFI27 IFI44L IFITM1 IFITM3 IFNGR1 IGF2 IGFBP2 IGFBP3 IGFBP4 IGFBP7 IKBIP IL1R1 IL33 IL3RA IL6ST INHBB INMT INPP1 INPP5K INS INSR IPO11 IRF2BP2 ITGA1 ITGA10 ITGA5 ITGA6 ITGA9 ITIH5 ITM2A ITPKB ITPKC ITPRID2 ITPRIP JAG1 JAG2 JAM2 JAM3 JCAD KANK3 KBTBD2 KCNN3 KCTD12 KDR KIAA1671 KIFC3 KLF10 KLF2 KLF4 KLF7 KLF9 KLHL5 KTN1 LAMA4 LAMA5 LAMB1 LAMB2 LAMC1 LAP3 LDB2 LEPR LEPROT LHFPL6 LIFR LIMCH1 LIMS2 LIX1L LMCD1 LMNA LMO2 LNX1 LPAR6 LRCH1 LRMDA LRRC32 LRRC8A LRRC8C LUZP1 LY96 MACF1 MADCAM1 MAGI1 MALL MANSC1 MAP1LC3A MAP3K11 MAP3K6 MAP4 MAPK11 MAPK3 MARCHF6 MARCHF7 MAST4 MATN2 MCAM MCC MCF2L MCTP1 MECOM MED13L MED4 MEF2A MEF2C MFAP3 MFSD6 MGAT4A MGLL MGMT MGP MGST2 MICOS10 MIDEAS MIER2 MINDY2 MLEC MLKL MMRN1 MMRN2 MOB2 MPDZ MPRIP MPZL2 MRPL33 MRPL57 MRTFB MSN MT1A MT1E MT1M MT1X MT2A MTLN MTUS1 MYBBP1A MYC MYCT1 MYH9 MYO1B MYO1C NAA10 NAV1 NCK1 NCKAP1 NCOA7 NDRG1 NDST1 NDUFA12 NDUFA8 NDUFAF3 NECTIN2 NEDD9 NES NEURL1B NFE2L1 NFIA NFIB NHERF2 NIBAN2 NKTR NKX2-3 NOL4L NOP53 NOS3 NOSTRIN NOTCH1 NOTCH4 NOVA2 NPDC1 NPR1 NQO1 NR4A1 NRN1 NRP1 NRP2 NSRP1 NTN4 NUAK1 NUCB1 NUCB2 NUDT16 NXN OAZ2 ODF2L OFD1 OGA OLFM1 OLFML2A OSBPL1A OSMR P2RY6 PALMD PAM PARVB PAXX PCDH1 PCDH12 PCDH17 PCGF2 PDCL PDE2A PDGFB PDGFD PDK4 PDLIM1 PDLIM5 PEA15 PEF1 PER1 PFDN1 PGM5 PHACTR2 PICALM PIEZO1 PIK3C2A PIK3R3 PIM3 PINK1 PITPNB PITPNC1 PKIG PKN1 PKN3 PKP4 PLA1A PLAAT3 PLAC9 PLAT PLCB1 PLCG1 PLEKHG1 PLEKHO2 PLK2 PLPP1 PLPP3 PLS3 PLSCR1 PLVAP PLXNA2 PLXND1 PML PMP22 PNP PODXL POLE4 POLK POMP PPA1 PPFIBP1 PPIC PPM1F PPP3CC PRCP PREX2 PRKAR2A PRKCH PRMT1 PROS1 PRSS23 PRX PRXL2C PSIP1 PSMB5 PSMB9 PTK2 PTMS PTP4A3 PTPN12 PTPN14 PTPRB PTPRG PTPRM PTPRN2 PXDN PXN PYURF QKI RAB11A RAB13 RAB5C RAB6A RABGAP1 RACK1 RAI14 RALB RALGAPA2 RALGDS RAMP2 RAMP3 RAPGEF2 RAPGEF3 RAPGEF4 RAPGEF5 RASA4 RASAL2 RASGRF2 RASGRP3 RASIP1 RBIS RBM17 RBMS1 RBMS3 RBP5 RBP7 RBPMS RCAN1 RCN1 RDX REX1BD RFLNB RFTN1 RGCC RGL2 RGS3 RHOC RHOJ RIN2 RIPOR1 RNASE1 RND1 RNF11 RNF115 RO60 ROBO1 ROBO4 ROCK2 RPGR RPS6KA2 RRAGA RSRP1 RSU1 RTF2 RTL8A RTL8C RTRAF RUNDC3B RUNX1T1 S100A13 S100A16 S1PR1 SASH1 SCARF1 SEC14L1 SEC62 SELENOF SELENOH SELENOK SELENOM SELENON SELENOP SELENOS SELENOW SELP SEM1 SEMA3F SEMA3G SEMA6A SEMA6B SEPTIN10 SEPTIN2 SEPTIN7 SERINC1 SERINC3 SERPINB6 SERPINE1 SERPINH1 SERTAD1 SF3B6 SGK1 SH2D3C SH3BGRL2 SH3BP5 SHANK3 SHC1 SHE SHFL SHROOM4 SIK1 SIPA1L2 SLC14A1 SLC26A2 SLC27A3 SLC29A1 SLC2A3 SLC35G2 SLC44A2 SLCO2A1 SLCO4A1 SLFN5 SMAD1 SMAD9 SMAGP SMARCA2 SMARCE1 SMIM10 SMIM30 SNAI1 SNCG SNRK SNTB2 SNU13 SNX3 SOCS2 SOCS3 SORBS2 SORBS3 SOS1 SOX17 SOX18 SOX7 SPARC SPARCL1 SPNS2 SPRY1 SPRY4 SPTBN1 SRP14 SRSF4 ST6GAL1 ST6GALNAC3 STAB1 STARD8 STC1 STC2 STING1 STOM STXBP1 SULF2 SUN1 SWAP70 SYBU SYNE2 SYNPO SYPL1 TACC1 TAF1C TAMALIN TANC1 TAOK2 TBC1D1 TBC1D15 TBCD TBXA2R TCEAL4 TCEAL8 TCEAL9 TCF4 TCF7L1 TCIM TCN2 TEAD2 TEAD4 TEK TGFBR2 TGFBR3 TGM2 THBD THSD1 THSD7A TIE1 TIMP3 TINAGL1 TIPE1 TJP1 TLE5 TLNRD1 TM4SF1 TM4SF18 TMCC3 TMEM109 TMEM150C TMEM184B TMEM204 TMEM243 TMEM255B TMEM273 TMEM47 TMEM88 TMTC1 TNFAIP1 TNFRSF1A TNFRSF4 TNFSF10 TNS2 TNXB TOX2 TPD52L1 TRIB1 TRIM47 TRIOBP TRIR TSC22D1 TSHZ2 TSPAN12 TSPAN13 TSPAN14 TSPAN18 TSPAN4 TSPAN7 TSPAN9 TTC28 TUBB6 U2AF1 UACA UBE2J1 UPP1 USHBP1 UTP11 UTRN VAMP3 VAMP5 VAT1 VEGFC VGLL4 VSIR VWA1 VWF WARS1 WASF2 WDR74 WNK1 WWTR1 XAF1 YBX3 YES1 YWHAE YWHAH ZBTB16 ZEB1 ZFP36 ZFYVE21 ZNF22 ZNF366 ZNF385D ZNF467 ZNF521 ZNF704 ZSCAN18

Column: mmc2.xlsx-Fibroblast-gene
Genes (686): A1BG A2M ABCA6 ABCA8 ABI3BP ABL2 ACTA2 ACTN1 ADAM12 ADAMTS12 ADAMTS2 ADAMTSL2 ADGRA2 ADH1B ADH5 AEBP1 AKAP12 ALDH1A1 ALDH1A3 ANGPTL2 ANKH ANKRD35 ANTXR1 ANTXR2 ANXA6 AP3S1 APCDD1 APOD ARF4 ARHGEF25 ARID5B ARL1 ARL2 ARL2BP ARL3 ARMCX1 ASPN ATP6AP2 ATRAID AXL AZI2 BAG2 BDH2 BEX3 BGN BICC1 BMP1 BNC2 BNIP3L BOC BSG BST2 BTG3 C11orf96 C12orf57 C1QTNF3 C1R C1S C1orf21 C3 C5orf15 C5orf46 C7 CALD1 CALU CAMLG CAPZB CAVIN1 CAVIN3 CCDC74A CCDC8 CCDC80 CCDC85B CCL11 CCL19 CCL2 CCN1 CCN2 CD248 CD276 CD302 CD63 CD99 CDH11 CDK4 CERCAM CFD CFH CFI CHID1 CHPF CILP CISD1 CKAP4 CLDN11 CLEC11A CLIC4 CMTM3 CNIH1 CNN1 CNN2 CNN3 CNPY4 CNRIP1 CNTN1 COL10A1 COL11A1 COL12A1 COL14A1 COL15A1 COL16A1 COL1A1 COL1A2 COL3A1 COL4A1 COL4A2 COL5A1 COL5A2 COL6A1 COL6A2 COL6A3 COL8A1 COL8A2 COLEC11 COLEC12 COMP COPS8 COPZ2 COX7A1 CPE CPED1 CPQ CPXM1 CPXM2 CRABP2 CREB3L1 CRISPLD1 CRISPLD2 CRTAP CRYAB CSRP1 CST1 CST2 CST3 CTHRC1 CTSF CTSK CTSO CXCL12 CXCL14 CYB5R3 CYBRD1 CYGB CYP1B1 CYTH3 DAB2 DACT1 DCBLD1 DCN DDAH2 DDR2 DEGS1 DIO2 DKK3 DLC1 DPEP1 DPT DPYSL3 DSTN DTWD1 ECM1 ECM2 EDIL3 EDNRA EFEMP1 EFEMP2 EGR1 EGR2 EHD2 EID1 ELN EMILIN1 EMP1 EMP2 ENAH ENG EPB41L2 EPDR1 EPHA3 ERLEC1 ESD ETV1 EVA1B F2R F3 FAM114A1 FAM20C FAM229B FAM3C FAP FBLN1 FBLN2 FBLN5 FBN1 FBXO17 FBXO32 FERMT2 FEZ1 FGF7 FGFR1 FHL1 FHL2 FHL3 FIBIN FILIP1L FKBP10 FKBP14 FKBP7 FKBP9 FLNA FMO1 FMO2 FMO3 FMOD FN1 FNDC1 FOXO3 FRMD6 FRZB FST FSTL1 FSTL3 FXYD1 FXYD6 FZD1 GADD45A GAS1 GAS6 GAS7 GASK1B GEM GFPT2 GGT5 GINM1 GJA1 GJB2 GLI3 GLIS2 GLT8D1 GLT8D2 GNG11 GOLIM4 GOLM2 GPC1 GPC3 GPC6 GPNMB GPX3 GPX7 GPX8 GREM1 GSN GSTM3 GSTM5 GXYLT2 HAND2 HCFC1R1 HDLBP HIC1 HILPDA HMCN1 HOPX HOXB2 HSD11B1 HSPB6 HSPG2 HTRA1 HTRA3 IAH1 ID3 IFITM3 IGF1 IGF2 IGFBP3 IGFBP4 IGFBP5 IGFBP6 IGFBP7 IGFL2 IKBIP IL1R1 ILK IMPDH2 INAFM1 INHBA INMT ISLR ISM1 ITGA1 ITGA11 ITGAV ITGB1 ITGB1BP1 ITGB5 ITGBL1 ITPRIPL2 JAM3 KANK2 KCNE4 KCNMB1 KDELR2 KDELR3 KIAA1217 KIF26B KLF9 LAMA2 LAMA4 LAMB1 LAMB2 LAMC1 LAMP5 LAPTM4A LAYN LEPROT LGALS1 LGALS3BP LHFPL6 LIMA1 LMAN1 LMCD1 LMNA LOX LOXL1 LOXL2 LRP1 LRRC15 LRRC17 LRRC32 LSAMP LTBP1 LTBP2 LTBP3 LTBP4 LUM LXN MAGED1 MAGED2 MAGEH1 MAN1A1 MAP1A MAP1B MAP1LC3A MAP4K5 MARCKS MARVELD1 MATN3 MDK MEDAG MEST MFAP2 MFAP4 MFAP5 MFGE8 MGP MICAL2 MITF MLLT11 MMP11 MMP14 MMP19 MMP2 MMP23B MORF4L2 MOXD1 MPZL1 MRC2 MSC MSRB3 MT1E MT1X MT2A MXRA5 MXRA7 MXRA8 MYADM MYC MYDGF MYH10 MYL6B MYL9 MYLK MYOF NAP1L1 NBL1 NDN NDUFS4 NEGR1 NENF NEXN NFIC NFIX NID1 NID2 NKD2 NME4 NNMT NOX4 NR2F1 NR2F2 NR4A1 NREP NRP2 NRXN2 NT5DC2 NTM NUAK1 NUCB1 NUPR1 OAF OAT OGN OLFML1 OLFML2B OLFML3 OMD OSR2 OSTC P3H1 P4HA1 P4HA2 PALLD PAM PAPPA PARVA PCDH18 PCDH7 PCOLCE PDE1A PDGFC PDGFRA PDGFRB PDGFRL PDIA3 PDLIM2 PDLIM3 PDLIM4 PDLIM5 PDLIM7 PDPN PDZRN3 PEBP1 PFN2 PHLDA1 PHLDA3 PHLDB1 PHPT1 PID1 PKD2 PKIG PLA2G2A PLAC9 PLAGL1 PLAT PLAU PLD3 PLEKHH2 PLOD1 PLOD2 PLPP3 PLPP4 PLS3 PLSCR4 PLTP PLXDC1 PLXDC2 PMP22 PODN PODNL1 POSTN PPFIBP1 PPIB PPIC PPP1CC PPP1R14A PRAF2 PRDX4 PRDX6 PRELP PRKG1 PRNP PROS1 PRRX1 PRSS23 PTEN PTGDS PTGFRN PTGIS PTK7 PTMS PTN PTPRS PXDN PYCR1 RAB23 RAB31 RAB34 RABAC1 RAI14 RAMP1 RARRES1 RARRES2 RASSF8 RBFOX2 RBMS1 RBMS3 RBP1 RCN1 RCN2 RCN3 RECK REXO2 RGS16 RHOBTB3 RIN2 RNASE4 RND3 ROR2 RPS27L RRAGA RSPO3 RTL8C RUNX1 RUNX1T1 RUNX2 RWDD1 S100A13 SCARB2 SCARF2 SCG5 SCN7A SCPEP1 SCRG1 SCUBE2 SDC2 SEC23A SEC24D SEC31A SEC63 SELENOM SELENOP SELENOS SEMA3C SEMA5A SEPTIN11 SEPTIN7 SERPINE1 SERPINE2 SERPINF1 SERPING1 SERPINH1 SFRP1 SFRP2 SFRP4 SGCB SGCD SGCE SGIP1 SH3D19 SH3PXD2A SH3PXD2B SIRAL2 SLC12A8 SLC19A2 SLC39A13 SLC44A1 SLC6A6 SLIT2 SLIT3 SMOC2 SMTN SNAI2 SNX9 SOD3 SORBS3 SOX4 SPARC SPARCL1 SPART SPATS2L SPHK1 SPOCK1 SPON2 SPRY1 SPSB1 SRM SRPX SRPX2 SSC5D SSPN SSR3 ST3GAL4 STEAP1 STEAP2 STMN2 SUGCT SULF1 SULF2 SVEP1 SVIL SYNPO2 TAGLN TAX1BP3 TCEAL1 TCEAL3 TCEAL4 TCEAL7 TCEAL8 TCEAL9 TCF21 TCF4 TFPI TGFB1I1 TGFB3 TGFBI THBS1 THBS2 THBS4 THY1 TIMP1 TIMP2 TIMP3 TMED2 TMED3 TMEM119 TMEM14C TMEM158 TMEM176A TMEM176B TMEM204 TMEM43 TMEM45A TMEM47 TMEM98 TNFAIP6 TNS1 TPBG TPM1 TPM2 TPM4 TPST1 TSC22D1 TSHZ2 TSKU TSPAN4 TSPAN9 TTC3 TUBA1A TUBB TUBB6 TWIST1 TWSG1 TXNDC15 UACA UAP1 UBE2E2 UCHL1 UGDH UNC5B VASN VCAM1 VCAN VCL VEGFB VGLL3 VGLL4 VKORC1 VSTM4 WBP1L WNT2 WNT5A YIF1A ZC2HC1A ZCCHC24 ZEB1 ZFHX4 ZMAT3
